Paper: PMC11406968
Source: Rummagene, which extracts columns of genes from supplementary tables. Genes are given as human symbols even where the study used another organism, and not in the table's order.

Column: 12864_2024_10787_MOESM1_ESM.xlsx-Table_S4-Unnamed_3
Genes (26): IFIH1, NUMBL, SCAF1, CD226, EGR2, FUT2, ZBTB46, NOTCH2, STAT4, TNFRSF8, SERBP1, PNMT, FCGR2A, SRCAP, GPX4, SPRED2, UBE2L3, ADAM15, IRF5, JAK2, CRYBB1, PTPN22, FAM13A, ANKRD55, BANK1, PTPRC

Column: 12864_2024_10787_MOESM1_ESM.xlsx-Table_S5-Unnamed_3
Genes (23): MAGI3, PGAP3, JAZF1, TMEM45A, FAM13A, SEMA3D, NOTCH2, TNFRSF8, BANK1, SERBP1, ARID3A, COQ8B, FUT2, PHRF1, EGR2, ANKRD55, STAT4, CDC42SE2, UBE2L3, GFI1, JAK2, ADAM15, ZBTB46

Column: 12864_2024_10787_MOESM1_ESM.xlsx-Table_S6-Unnamed_3
Genes (13): UBE2L3, SPMIP7, JAK2, CUL2, TNIP1, FCGR2A, ZBTB46, EGR2, BANK1, PGAP3, FAP, IRF5, IL12RB2

Column: 12864_2024_10787_MOESM1_ESM.xlsx-Table_S7-Unnamed_3
Genes (51): IL21, RORC, OSMR, NDFIP1, CCNY, ZPBP2, TSPAN14, CCL7, RMI2, APEH, BACH2, HORMAD1, SNAPC4, OTUD3, ZMIZ1, LPP, UBE2L3, PRDM1, ATG16L1, PLCG2, ITLN1, INAVA, BRD7, GPR35, STAT3, CDC37, RGS14, CDKAL1, FOXP1, IRF6, FCGR2A, GALC, CAMK2A, IL10, ITGA4, ZNF831, SMAD3, HECTD4, JAK2, CYLD, KPNA7, TNFSF15, IL23R, SBNO2, ZFP36L1, PUS10, HORMAD2, ZNF365, DENND1B, PTPN2, CUL1

Column: 12864_2024_10787_MOESM1_ESM.xlsx-Table_S8-Unnamed_3
Genes (46): CREM, PTPN22, LACC1, TSPAN14, UBE2L3, NDFIP1, IRGM, ATG16L1, SP140, SBNO2, CDKAL1, JAK2, FUT2, INAVA, PUS10, ZFP36L1, GALC, STAT3, DENND1B, CYLD, IL10, ZMIZ1, CCL7, CDC37, BSN, ZNF365, BACH2, MMP9, ITGA4, RMI2, CARD9, PRDM1, SMAD3, LPP, CDH13, PTPN2, TNFSF15, RSPO3, ASH1L, IFNGR2, ZPBP2, GCKR, DNAJC27, RFT1, KSR1, PLAU

Column: 12864_2024_10787_MOESM1_ESM.xlsx-Table_S9-Unnamed_3
Genes (30): JAK2, PRKCB, IRF5, SMAD3, SNAPC4, IL10, ZNF365, PUS10, HORMAD1, BLTP1, GPR35, ZSCAN9, INAVA, HSD17B8, IL23R, EMSY, NR5A2, ZFP90, GABBR1, CAMK2A, BCL2L11, ZPBP2, RETREG3, TNFSF15, APEH, NKX2-3, SH2B3, PTGIR, NXPE1, FCGR2A
